Paper: PMC3437410
Gene lists read by software from the paper's tables and supplementary files (Rummagene). Names were converted to human gene symbols, whatever the organism studied; row order is not kept.

Column: leu2012120a.nxml--Marker
Caption: ****  Composition of T-CLPD panel and technical information on reagentsCD26CD197CD25CD30CyGranzyme BCD279
Genes (7): CD19, CD38, CD4, CD5, CD8A, NCAM1, PTPRC

Column: leu2012120a.nxml--Target_antigen
Caption: ****  Composition of T-CLPD panel and technical information on reagentsCD26CD197CD25CD30CyGranzyme BCD279
Genes (9): CD19, CD27, CD28, CD38, CD81, KIT, NCAM1, PTPRC, SDC1

Column: leu2012120a.nxml--APCH7; leu2012120a.pdf-14-Unnamed_2
Caption: ****  Composition of T-CLPD panel and technical information on reagentsCD26CD197CD25CD30CyGranzyme BCD279
Genes (7): CD14, CD19, CD38, CD4, CD9, MME, TFRC

Column: leu2012120a.nxml--Unnamed_1
Caption: ****  Composition of T-CLPD panel and technical information on reagentsCD26CD197CD25CD30CyGranzyme BCD279
Genes (9): B3GAT1, CD19, CD2, CD5, CD7, DPP4, KLRD1, NCAM1, PTPRC

Column: leu2012120x1.doc-1-Marker
Caption: Click here for additional data file
Genes (21): BCL2, CD19, CD200, CD22, CD24, CD27, CD37, CD38, CD5, CD63, CD81, ENTPD1, FAS, FCER2, ITGAE, MME, PECAM1, PTPRC, SDC1, SELL, SPN

Column: leu2012120a.pdf-10-Unnamed_4
Genes (6): APC, CD22, CD33, CD81, IL3RA, MME

Column: leu2012120a.pdf-10-Unnamed_5
Genes (5): CD22, CD24, CD38, CD81, CD9

Column: leu2012120a.pdf-14-Unnamed_1; leu2012120a.pdf-36-Unnamed_3
Genes (5): APC, CD22, CD33, CD7, IL3RA

Column: leu2012120a.pdf-18-Unnamed_3
Genes (8): APC, CD200, CD22, CD27, CD38, CXCR5, FCER2, SPN

Column: leu2012120a.pdf-18-Unnamed_4
Genes (8): CD22, CD24, CD38, CD81, CXCR5, ITGAE, PECAM1, SPN

Column: leu2012120a.pdf-32-Table_A3
Genes (7): CD14, CD19, CD38, CD4, CD8A, NCAM1, PTPRC

Column: leu2012120a.pdf-34-Table_A5
Genes (18): ANPEP, CD19, CD22, CD24, CD33, CD34, CD38, CD58, CD81, CD9, CEACAM6, CR2, CSPG4, FUT4, IL3RA, KIT, MME, PTPRC

Column: leu2012120a.pdf-36-Table_A7
Genes (25): ANPEP, CD14, CD19, CD22, CD33, CD34, CD36, CD38, CD4, CD7, CD9, CR1, CSPG4, ENPP3, FCGR1A, FUT4, GP9, IL3RA, ITGA2B, ITGB3, KIT, MME, NCAM1, PTPRC, TFRC

Column: leu2012120a.pdf-37-Table_A8
Genes (21): CD19, CD200, CD22, CD27, CD38, CD4, CD5, CD81, CD8A, CXCR5, ENTPD1, FAS, FCER2, ITGAE, LAIR1, MME, NCAM1, PECAM1, PTPRC, SELL, SPN
